Gene lists read by software from the paper's tables and supplementary files (Rummagene). Names were converted to human gene symbols, whatever the organism studied; row order is not kept.

Genes (25): ARG1 CCL5 CD14 CD163 CD1A CD209 CD68 CD86 CD8A CSF1R CXCL10 CXCR3 FOLR2 GAPDH GZMB IL3RA IL7R ISG15 LY6E MRC1 MX1 NCAM1 NOS2 OAS1 STAT1
Column: 13075_2015_839_MOESM1_ESM.docx-0-Gene_Symbol

Paper: PMC4644297
